Paper: PMC8163032
Source: Rummagene, which extracts columns of genes from supplementary tables. Genes are given as human symbols even where the study used another organism, and not in the table's order.

Column: NIHMS1689235-supplement-4.xlsx-mouseMethylation_comparison-Unnamed_3
Caption: differentially methylated regions (DMRs) previously identified from human frontal cortex single-nucleus methylcytosine sequencing (snmC-seq; **Table S3**)
Genes (6): RPL23, SST, VIP, PVALB, EDAR, LAMP5
